Gene lists read by software from the paper's tables and supplementary files (Rummagene). Names were converted to human gene symbols, whatever the organism studied; row order is not kept.

Genes (19): FXYD1, KRTAP2-4, KRT6B, H3-3B, KRT75, GPR15LG, FAM25A, ADH7, ALPK2, KRTAP4-8, LTC4S, ADIPOR2, CYSLTR1, HSD17B14, FOLR3, IZUMO1, TMT1A, LAMA4, KLK2
Column: ijmsv17p0191.nxml--Gene_symbol
Caption: Table **2**  Function and clinical relevance of the protein-coding genes containing the most differentially methylated promoters in wartsCYSLTR1C10orf99KRT6BKLK2LAMA4ALPK2METTL7AHSD17B14H3F3BMST1LLTC4SIZUMO1FOLR3FXYD1KRTAP2-4KRTAP4-8ADH7KRT75FAM25AADIPOR2

Paper: PMC6990892
